Paper: PMC9936675
Gene lists read by software from the paper's tables and supplementary files (Rummagene). Names were converted to human gene symbols, whatever the organism studied; row order is not kept.

Column: 40824_2023_Article_353.nxml--Gene
Caption: The **1**  The differential abundant brain-associated proteins among three samples groupsAPOECDH1CDH13CELSR2CHI3L1CHL1CLEC3BCLUCST3FGAFGBFGGFLNAH2AC20MAN2A1OLFM1RAB7ASLC2A3TMEM198TNCTREML1
Genes (21): APOE CDH1 CDH13 CELSR2 CHI3L1 CHL1 CLEC3B CLU CST3 FGA FGB FGG FLNA H2AC20 MAN2A1 OLFM1 RAB7A SLC2A3 TMEM198 TNC TREML1

Column: 40824_2023_353_MOESM5_ESM.xlsx-Sheet4-Unnamed_2
Caption: with neurological diseases. The exosomes obtained from the human serum samples were isolated within 3**5**  Additional file 5: Supplementary Table S5. The loading and reference of PC1-highly contributed 20 proteins
Genes (18): APOF AZU1 BLVRB CA1 CELSR2 FGA FGB FGG GP5 HBD MPO PF4 PF4V1 PPBP PRSS3 PRTN3 THBS1 TREML1

Column: 40824_2023_353_MOESM6_ESM.xlsx-Sheet2-Unnamed_1
Caption: The 1**6**  Additional file 6: Supplementary Table S6. Differential abundant 164 serum exosome proteins among three groups, dementia, Parkinson, and multiple scleroisis (FDR q < 0.05). The table included the information about cluster number, ANOVA p-values, ANOVA q-values, SYNGO, brain-elevated genes in Human Protein Atlas (HPA) and top 100 exosome proteins in Vesiclepedia, subcelluarl location in UniProt, tissue specificity in UniProt, and pubmed ids
Genes (141): A1BG ABRACL ACTA1 AGT AHSG AMBP ANGPTL3 ANPEP APMAP APOD APOE APOF ATRN AZU1 B2M BCHE BLVRB BTD C1QB C1QC C1S C3 C4B C5 C6 C7 C8B C8G C9 CA1 CA2 CA6 CAT CCL18 CDH1 CDH13 CELSR2 CFP CHI3L1 CHL1 CLEC3B CLU COMP CPN1 CST3 DPP4 ECM1 ENO1 F10 F13A1 F13B F2 F7 F9 FBLN1 FBLN5 FGA FGB FGG FLNA GP5 GPX3 H2AC20 HBA1 HBB HBD HRG HSP90B1 HYAL1 ICAM1 IGF2R IGFBP5 INHBC ITIH2 ITIH3 ITIH4 ITLN1 KNG1 KRT14 KRT16 KRT17 KRT72 KRT77 LCAT LGALS3BP LRG1 LRP1 LTF LUM LYZ MAN2A1 MASP1 MASP2 MFAP4 MPO MST1 MYBPC1 MYH9 OLFM1 PCOLCE PF4 PF4V1 PGLYRP2 PLA1A PNP PON1 PPBP PPIB PRDX1 PRDX2 PROC PROCR PROS1 PRSS3 PRTN3 PTGDS PTPRJ RAB7A RARRES2 REG1A SAA2 SAA4 SELENOP SELL SERPINA1 SERPINA10 SERPINF1 SERPINF2 SERPING1 SERPINH1 SFTPB SHBG SLC2A3 THBS1 THBS4 TMEM198 TNC TPI1 TPM4 TREML1 VASP

Column: 40824_2023_353_MOESM4_ESM.xlsx-Sheet2-Unnamed_2
Caption: CD63 was found in the exosomal proteins isolated by MTNs from the specimens (Fig. **4**)  Additional file 4: Supplementary Table S4. Functional annotation of normalized 550 proteins
Genes (460): A1BG A2M ABRACL ACTA1 ACTB ACTN1 ACTR3 ADAM10 ADAMTS13 ADAMTSL4 ADGRG6 ADIPOQ AFM AGT AHSG ALB ALDOA ALDOB AMBP ANG ANGPTL3 ANPEP ANTXR2 ANXA1 ANXA2 ANXA3 ANXA7 APCS APMAP APOA1 APOA2 APOA4 APOB APOC1 APOC2 APOC3 APOC4 APOD APOE APOF APOH APOL1 APOM APP ARF3 ATRN AZGP1 AZU1 B2M B4GALT1 BCHE BLMH BLTP2 BLVRB BPI BPIFB1 BST1 BTD C1QA C1QB C1QC C1R C1RL C1S C1orf56 C2 C3 C4A C4B C4BPA C4BPB C5 C6 C7 C8A C8B C8G C9 CA1 CA2 CA6 CACNA2D1 CALML5 CAMP CASP14 CAT CBR1 CBX3 CCL14 CCL18 CD14 CD163 CD36 CD44 CD5L CD9 CDH1 CDH13 CDH5 CDSN CELSR2 CETP CFB CFD CFH CFHR1 CFHR2 CFHR4 CFHR5 CFI CFL1 CFP CHI3L1 CHL1 CLEC3B CLIC1 CLU CNDP1 COL18A1 COL6A3 COLEC10 COLEC11 COMP CP CPB2 CPN1 CPN2 CRP CRTAC1 CST3 CTBS CTSD CTSG DBH DCD DDT DKK3 DPP4 DSC1 DSG1 DSP ECM1 EEF1A1 EEF2 EFEMP1 EHD3 ENO1 ENPP2 ERN1 ETFA F10 F11 F12 F13A1 F13B F2 F5 F7 F8 F9 FAH FBLN1 FBLN5 FCGBP FCGR3A FCN2 FCN3 FERMT3 FETUB FGA FGB FGFBP2 FGG FLNA FN1 FSIP2 FUCA1 FUCA2 GAPDH GC GGH GKN1 GLMN GNAI2 GON4L GP1BA GP1BB GP5 GP9 GPLD1 GPX3 GSN GSR GTF2IRD2 H2AC20 H2BC21 H4C1 HABP2 HBA1 HBB HBD HBG1 HGFAC HINT1 HLA-A HLA-B HP HPR HPX HRG HSP90AB1 HSP90B1 HSPA5 HSPA8 HSPB1 HSPG2 HYAL1 ICAM1 ICAM2 ICOSLG IGF2 IGF2R IGFALS IGFBP2 IGFBP3 IGFBP4 IGFBP5 IGFBP6 IGFBP7 IGLL1 IGLL5 IHH IL1RAP IL6ST ILK INHBC ITGA2B ITGA6 ITGB1 ITGB3 ITIH1 ITIH2 ITIH3 ITIH4 ITLN1 JCHAIN JUP KLKB1 KNG1 KRT1 KRT10 KRT14 KRT16 KRT17 KRT2 KRT31 KRT5 KRT6A KRT6B KRT6C KRT72 KRT77 KRT78 KRT9 LAMP2 LBP LCAT LCN2 LCP1 LDHB LECT2 LGALS1 LGALS3 LGALS3BP LOC102723407 LOC102724971 LPA LRG1 LRP1 LTBP1 LTF LUM LYVE1 LYZ MAN1A1 MAN2A1 MARCO MASP1 MASP2 MBL2 MCAM MFAP4 MINPP1 MMP2 MMP9 MMRN1 MMRN2 MPO MSN MST1 MVB12B MYBPC1 MYH9 NCAM1 NCOA6 NID1 NRP1 OAF OGN OLFM1 ORM1 ORM2 P4HB PARVB PCOLCE PCSK9 PCYOX1 PDLIM1 PEPD PF4 PF4V1 PFN1 PGK1 PGLYRP2 PI16 PIGR PIKFYVE PIP PKM PKP1 PLA1A PLA2G7 PLCG2 PLEK PLG PLTP PLXDC2 PM20D1 PNP POF1B PON1 PON3 POSTN PPBP PPIA PPIB PPP1CA PRDX1 PRDX2 PRDX6 PRG4 PROC PROCR PROS1 PROZ PRSS1 PRSS3 PRTN3 PSAP PTGDS PTPRJ PVR PZP QSOX1 RAB1A RAB7A RACK1 RAP1B RARRES2 RBP4 REG1A RNASE1 RNASE3 RNASE4 RPL11 RPS3 RSU1 S100A7 S100A8 S100A9 SAA1 SAA2 SAA4 SARS2 SEC23A SELENOP SELL SERPINA1 SERPINA10 SERPINA11 SERPINA3 SERPINA4 SERPINA5 SERPINA6 SERPINA7 SERPINB12 SERPINB5 SERPINB9 SERPINC1 SERPIND1 SERPINF1 SERPINF2 SERPING1 SERPINH1 SFTPB SH3BGRL3 SHBG SHH SLC2A1 SLC2A3 SLC4A1 SLF2 SNRPD3 SOD3 SPARC SPARCL1 SPEN SPP2 SRGN STAB1 STOM TAGLN2 TF TFRC TGFBI TGM3 THBS1 THBS4 TIMP1 TKT TLN1 TMEM198 TMX2 TNC TNFRSF1A TNXB TPI1 TPM3 TPM4 TPP1 TREML1 TTR TUBA1A TUBA4A TUBB TUBB1 TUBB4B TXN U2AF2 UBA1 UBA52 VASN VASP VAT1 VCAM1 VCL VIM VTN VWF YWHAZ
